Gene lists read by software from the paper's tables and supplementary files (Rummagene). Names were converted to human gene symbols, whatever the organism studied; row order is not kept.

Genes (16): CCR4, CCR6, CD14, CD19, CD27, CD4, CD8A, CXCR3, CXCR5, IL3RA, IL7R, KLRC2, NCAM1, PTPRC, SDC1, SELL
Column: NIHMS1538431-supplement-2.xlsx-Antibodies_used-Target
Caption: T cells, monocytes, dendritic cells (DCs) and natural killer cells (NK) (Supplementary Fig. 1, **Supplementary Table 1**)

Paper: PMC6858557
